Paper: PMC5345877
Gene lists read by software from the paper's tables and supplementary files (Rummagene). Names were converted to human gene symbols, whatever the organism studied; row order is not kept.

Column: pcbi.1005403.s001.csv--TF
Caption: F in Table 1. The specific TF-cell line list for each subset is in **S1 Table**  The specific TF-cell line list for each subset of Table 1.(CSV)  Click here for additional data file
Genes (129): ARID3A, ATF1, ATF2, ATF3, BATF, BCL11A, BCL3, BCLAF1, BDP1, BHLHE40, BRCA1, BRF1, BRF2, CBX3, CCNT2, CEBPB, CEBPD, CHD1, CHD2, CREB1, CTCF, CTCFL, E2F1, E2F4, E2F6, EBF1, ELF1, ELK1, ELK4, EP300, ETS1, EZH2, FOSL1, FOSL2, FOXA1, FOXA2, FOXM1, FOXP2, GATA1, GATA2, GATA3, GTF2B, GTF2F1, HDAC1, HDAC2, HDAC6, HMGN3, HNF4A, HNF4G, HSF1, IKZF1, IRF1, IRF3, IRF4, JUN, KDM5B, MAZ, MBD4, MEF2A, MEF2C, MTA3, MYBL2, MYC, NANOG, NFATC1, NFE2, NFIC, NFYA, NFYB, NR2C2, NR2F2, PHF8, PML, POLR3A, POU2F2, POU5F1, PPARGC1A, PRDM1, RBBP5, RCOR1, REST, RFX5, RUNX3, RXRA, SAP30, SETDB1, SIN3A, SIRT6, SIX5, SMARCC1, SMARCC2, SMC3, SP1, SP2, SP4, SPI1, SREBF1, SRF, STAT1, STAT2, STAT3, STAT5A, SUPT20H, SUZ12, TAF1, TAF7, TAL1, TBL1XR1, TBP, TCF12, TCF3, TCF7L2, TEAD4, TFAP2A, THAP1, TRIM28, UBTF, USF1, USF2, WRNIP1, YY1, ZBTB33, ZBTB7A, ZEB1, ZKSCAN1, ZNF217, ZNF263, ZNF274, ZZZ3

Column: pcbi.1005403.s003.txt--TF
Caption: DNase I hypersensitivity profiles. The required motifs for running PIQ could be found in **S3 Table**  The motif IDs for running PIQ on TestSet3.(TXT)  Click here for additional data file
Genes (20): ATF3, BHLHE40, CEBPB, CHD1, CTCF, E2F6, EP300, FOXA1, GATA3, HDAC2, JUN, MYC, RCOR1, REST, STAT1, STAT3, TBL1XR1, TCF7L2, YY1, ZNF274

Column: pcbi.1005403.s002.csv--TF
Caption: and TestSet3. The basic statistics for each subset is in Tables 3 and 4, **S2 Table**  The specific TF-cell line list for each subset of Table 3.(CSV)  Click here for additional data file
Genes (90): ATF3, BATF, BCL11A, BCL3, BCLAF1, BHLHE40, BRCA1, BRF2, CCNT2, CEBPB, CHD2, CTCF, CTCFL, E2F1, E2F4, E2F6, EBF1, ELF1, ELK4, EP300, ETS1, FOS, FOSL1, FOSL2, FOXA1, FOXA2, GATA1, GATA2, GATA3, GTF2B, GTF2F1, HDAC2, HEY1, HMGN3, HNF4A, HNF4G, HSF1, IRF1, IRF3, IRF4, JUN, MEF2A, MEF2C, MYC, NANOG, NFE2, NFYA, NFYB, NR2C2, PAX5, POLR3A, POU2F2, POU5F1, PRDM1, REST, RFX5, RXRA, SETDB1, SIRT6, SIX5, SMARCC1, SMARCC2, SMC3, SP1, SP2, SPI1, SREBF1, SRF, STAT1, STAT2, STAT3, SUZ12, TAF1, TAF7, TAL1, TBP, TCF12, TCF4, TFAP2A, THAP1, USF1, USF2, WRNIP1, YY1, ZBTB33, ZBTB7A, ZEB1, ZNF263, ZNF274, ZZZ3
